Gene lists read by software from the paper's tables and supplementary files (Rummagene). Names were converted to human gene symbols, whatever the organism studied; row order is not kept.

Genes (232): PSMC3 H1-2 DNAJB6 YIPF6 SLC2A3 COX17 ZNF227 NRAS MESD DDIT4 TBC1D9B TRAK1 CSRP2 GOLT1B HDAC3 CALR TNFRSF9 POMT2 MYEOV ZNF582 CDKN1A ULBP1 PERP NSMF ANK3 BIN1 OR4B1 TM2D3 CASP3 PLEKHB2 CRPPA GTF2H5 FDPS S100A2 RMND5A PXK HIPK2 ARL4C XPC PHGDH GOT1 MT1X MTCH1 IER3IP1 USP36 TM4SF1 BNIP3L ASNS YBX3 BECN1 OXR1 ARL14 TOMM22 LYN CFAP36 TMX3 CSE1L PAFAH1B2 DAW1 PRDX4 EIF4EBP1 SFXN1 MTHFD2 DCBLD2 G3BP2 APBA2 POP7 MRFAP1L1 CAB39L FBN1 SESN2 PRKAB2 EXOSC1 CASKIN2 CXCL2 FERMT2 POMP ISOC1 MSRB3 UTP3 H2BC5 CCDC68 CLCC1 GADD45B LYPLA1 EXOSC5 NFE2L1 SHMT2 CAMKV PLPBP EIF4A2 GSTZ1 CALB2 PREPL SLC1A5 F8A1 BPIFB2 GPCPD1 CLMP RAC1 NOLC1 SDC4 SEC22C TXNDC12 PSMD14 ARHGEF2 CITED1 INSIG1 PRMT6 SETD7 MAP2K3 TTLL4 MMP1 ST6GALNAC4 HDAC1 DHX37 TADA3 LIN52 SGCE CYB561D2 CEBPB HSPB1 EEF1E1 HABP4 PIK3R3 HOXB6 GART ACSL3 RRBP1 TTLL9 MXI1 PPT1 WDR54 LRP12 TOP1 NEFH RFK CCND3 TTC32 RGS19 ETS1 EGFR AFF4 PSAT1 STX1A PIGY GOLGA2 SYCE3 ZNF91 TIPIN CCND1 DDIT3 MINPP1 ITPKA FNBP1 NINJ1 LRRC75A POLR2D DLK2 LAMC2 SPTLC1 INTS8 MATR3 JAZF1 P3H4 JDP2 IRAK4 OGFR MAGEA4 PHKB IER3 PPM1K SRPX2 MORF4L1 MAML1 PRELID2 NDUFB6 PXN MED31 TRIB3 SH2B3 CCDC32 LHX6 RIPK4 HMOX1 CDC50A CCM2 R3HCC1 CD72 SLC39A7 MGAT5 EIF4EBP2 GDI1 NME1 ZW10 GDF15 SLC7A11 CETN3 CCN2 YIPF4 CD164 STX12 ZNF721 EIF3L EPDR1 ERLIN1 NOSIP NFKBIA FBXL5 MMADHC AK3 KYAT3 STK25 ZBTB5 MRFAP1 STYX FAM114A1 SLC33A1 NDUFS2 WDR26 SLC7A5 AIMP1 KLC1 LOXL2 TWIST2 FUNDC1 ARLN SLC3A2 BICD2 OLFML3 SUMF1 USP39
Column: supp_gkt839_nar-01408-y-2013-File013.doc-0-Gene_symbol
Caption: Supplementary Data

Genes (9): EZH2 SRRM4 JMJD1C ROCK2 PDE3A GNAI2 RHOC SLC6A8 DVL2
Column: gkt839.pdf-5-RMND5A

Paper: PMC3874158
